Paper: PMC8347052
Gene lists read by software from the paper's tables and supplementary files (Rummagene). Names were converted to human gene symbols, whatever the organism studied; row order is not kept.

Column: ijms-22-08273.nxml--Change_in_Folding_Free_Energy_ΔΔG_Due_to_Variants_kcal_mol
Caption: **Table 1**  Change in folding free energy due to variantsProteinTYROCA2SLC45A2TPC2ATP7A
Genes (5): TPCN2, OCA2, ATP7A, SLC45A2, TYR
